Paper: PMC12280927
Source: Rummagene, which extracts columns of genes from supplementary tables. Genes are given as human symbols even where the study used another organism, and not in the table's order.

Column: pnas.2413732122.sapp.pdf-0-Antibodies
Genes (23): WRN, CDC20, STAT2, SP1, TBK1, IFI6, ISG15, IRF3, DNA2, EXO1, CHEK2, RPA2, CDH1, CHEK1, STING1, RPA3, MUS81, ATR, MYC, STAT1, MRE11, RPA1, CDK12
